Source: Rummagene, which extracts columns of genes from supplementary tables. Genes are given as human symbols even where the study used another organism, and not in the table's order.

Genes (5): CDO1, DCLK1, SFRP1, ZNF331, ZSCAN18
Column: ijc0136-0844-sd1.doc-1-Unnamed_0; ijc0136-0844-sd1.doc-4-; ijc0136-0844-sd1.doc-5-
Caption: by bisulfite sequencing of parts of the ZNF331 promoter is illustrated in Supporting Information **Figure S1**  Supplementary Information

Paper: PMC4277335
